Paper: PMC11032351
Source: Rummagene, which extracts columns of genes from supplementary tables. Genes are given as human symbols even where the study used another organism, and not in the table's order.

Column: 41598_2024_59110_MOESM1_ESM.docx-1-Gene_symbol
Genes (88): NAAA, GALNS, HEXA, IDUA, ACP5, MFSD8, CPVL, GUSB, NAGA, RNASET2, SLC17A5, MAN2B2, CTNS, MAN2B1, NCSTN, SCPEP1, GALC, PPT2, CTSD, MCOLN1, GGH, LAMP1, MANBA, NEU4, CD68, NPC1, EPDR1, NAGLU, DNASE2, LMBRD1, LGMN, ABCB9, LAMP2, TPP1, SLC36A1, NEU1, CLN3, CLCN7, LITAF, CTSC, CTSB, PPT1, LAPTM4A, GM2A, SCARB2, GLB1, ARSG, ARSA, HGSNAT, IFI30, LIPA, HYAL1, AGA, TMEM92, HEXB, ACP2, PCYOX1, CLN5, PSAP, CTSA, CTSS, GAA, LAPTM5, ARSB, OSTM1, CREG1, MPO, CTSH, TMEM74, FUCA1, CD63, GBA1, IDS, GLA, SMPD1, NPC2, GNS, CTSK, CTBS, CTSF, ABCA2, ASAH1, ENTPD4, SGSH, CTSZ, HYAL2, HPSE, SIAE

Column: 41598_2024_59110_MOESM1_ESM.docx-2-TF
Genes (10): MITF, BACH1, LYL1, CTCF, ERG, TFEB, E2F1, IRF8, GATA2, ESRRB
